Paper: PMC9486302 (part 1 of 2)
Source: Rummagene, which extracts columns of genes from supplementary tables. Genes are given as human symbols even where the study used another organism, and not in the table's order.

Column: Table1.xlsx-Table_S1-Supplementary_Table_S1_The_list_of_marker_genes_and_hallmark_gene_sets_for_analyzing_ssGSEA_scores
Caption: Click here for additional data file
Genes (10): BACH2, BANK1, BLK, BTLA, CD79A, CD79B, FCRL1, FCRL3, HVCN1, RALGPS2

Column: Table1.xlsx-Table_S1-Unnamed_2
Caption: Click here for additional data file
Genes (6): CTLA4, FOXP3, GPR15, IL32, IL4, IL5

Column: Table1.xlsx-Table_S1-Unnamed_4
Caption: Click here for additional data file
Genes (6): CLEC5A, FUCA1, GPNMB, HS3ST2, LGMN, MMP9

Column: Table1.xlsx-Table_S1-Unnamed_5
Caption: Click here for additional data file
Genes (8): EVI2B, KDM6B, MEGF9, MNDA, NLRP12, PADI4, SELL, TRANK1

Column: Table1.xlsx-Table_S1-Unnamed_6
Caption: Click here for additional data file
Genes (9): CLEC4C, CXCR3, GZMB, IL3RA, IRF7, IRF8, PHEX, PLD4, PTCRA

Column: Table1.xlsx-Table_S1-Unnamed_17
Caption: Click here for additional data file
Genes (200): ACKR3, ADM, ADORA2B, AK4, AKAP12, ALDOA, ALDOB, ALDOC, AMPD3, ANGPTL4, ANKZF1, ANXA2, ATF3, ATP7A, B3GALT6, B4GALNT2, BCAN, BCL2, BGN, BHLHE40, BNIP3L, BRS3, BTG1, CA12, CASP6, CAV1, CAVIN1, CAVIN3, CCN1, CCN2, CCN5, CCNG2, CDKN1A, CDKN1B, CDKN1C, CHST2, CHST3, CITED2, COL5A1, CP, CSRP2, CXCR4, DCN, DDIT3, DDIT4, DPYSL4, DTNA, DUSP1, EDN2, EFNA1, EFNA3, EGFR, ENO1, ENO2, ENO3, ERO1A, ERRFI1, ETS1, EXT1, F3, FAM162A, FBP1, FOS, FOSL2, FOXO3, GAA, GALK1, GAPDH, GAPDHS, GBE1, GCK, GCNT2, GLRX, GPC1, GPC3, GPC4, GPI, GRHPR, GYS1, HACL2, HAS1, HDLBP, HEXA, HK1, HK2, HMOX1, HOXB9, HS3ST1, HSPA5, IDS, IER3, IGFBP1, IGFBP3, IL6, INHA, IRS2, ISG20, JMJD6, JUN, KDELR3, KDM3A, KIF5A, KLF6, KLF7, KLHL24, LALBA, LARGE1, LDHA, LDHC, LOX, LXN, MAFF, MAP3K1, MIF, MT1E, MT2A, MXI1, MYH9, NAGK, NCAN, NDRG1, NDST1, NDST2, NEDD4L, NFIL3, NOCT, NR3C1, P4HA1, P4HA2, PAM, PCK1, PDGFB, PDK1, PDK3, PFKFB3, PFKL, PFKP, PGAM2, PGF, PGK1, PGM1, PGM2, PHKG1, PIM1, PKLR, PKP1, PLAC8, PLAUR, PLIN2, PNRC1, PPARGC1A, PPFIA4, PPP1R15A, PPP1R3C, PRDX5, PRKCA, PYGM, RBPJ, RORA, RRAGD, S100A4, SAP30, SCARB1, SDC2, SDC3, SDC4, SELENBP1, SERPINE1, SIAH2, SLC25A1, SLC2A1, SLC2A3, SLC2A5, SLC37A4, SLC6A6, SRPX, STBD1, STC1, STC2, SULT2B1, TES, TGFB3, TGFBI, TGM2, TIPARP, TKTL1, TMEM45A, TNFAIP3, TPBG, TPD52, TPI1, TPST2, UGP2, VEGFA, VHL, VLDLR, WSB1, XPNPEP1, ZFP36, ZNF292

Column: Table1.xlsx-Table_S1-Unnamed_18
Caption: Click here for additional data file
Genes (161): ADD1, AIFM3, ANKH, ANXA1, APP, ATF3, AVPR1A, BAX, BCAP31, BCL10, BCL2L1, BCL2L10, BCL2L11, BCL2L2, BGN, BID, BIK, BIRC3, BMF, BMP2, BNIP3L, BRCA1, BTG2, BTG3, CASP1, CASP2, CASP3, CASP4, CASP6, CASP7, CASP8, CASP9, CAV1, CCNA1, CCND1, CCND2, CD14, CD2, CD38, CD44, CD69, CDC25B, CDK2, CDKN1A, CDKN1B, CFLAR, CLU, CREBBP, CTH, CTNNB1, CYLD, DAP, DAP3, DCN, DDIT3, DFFA, DIABLO, DNAJA1, DNAJC3, DNM1L, DPYD, EBP, EGR3, EMP1, ENO2, ERBB2, ERBB3, EREG, ETF1, F2, F2R, FAS, FASLG, FDXR, FEZ1, GADD45A, GADD45B, GCH1, GNA15, GPX1, GPX3, GPX4, GSN, GSR, GSTM1, GUCY2D, H1-0, HGF, HMGB2, HMOX1, HSPB1, IER3, IFITM3, IFNB1, IFNGR1, IGF2R, IGFBP6, IL18, IL1A, IL1B, IL6, IRF1, ISG20, JUN, KRT18, LEF1, LGALS3, LMNA, LUM, MADD, MCL1, MGMT, MMP2, NEDD9, NEFH, PAK1, PDCD4, PDGFRB, PEA15, PLAT, PLCB2, PLPPR4, PMAIP1, PPP2R5B, PPP3R1, PPT1, PRF1, PSEN1, PSEN2, PTK2, RARA, RELA, RETSAT, RHOB, RHOT2, RNASEL, ROCK1, SAT1, SATB1, SC5D, SLC20A1, SMAD7, SOD1, SOD2, SPTAN1, SQSTM1, TAP1, TGFB2, TGFBR3, TIMP1, TIMP2, TIMP3, TNF, TNFRSF12A, TNFSF10, TOP2A, TSPO, TXNIP, VDAC2, WEE1, XIAP

Column: Table1.xlsx-Table_S1-Unnamed_19
Caption: Click here for additional data file
Genes (200): ABCB6, ADORA2B, AGL, AGRN, AK3, AK4, AKR1A1, ALDH7A1, ALDH9A1, ALDOA, ALDOB, ALG1, ANG, ANGPTL4, ANKZF1, ARPP19, ARTN, AURKA, B3GALT6, B3GAT1, B3GAT3, B3GNT3, B4GALT1, B4GALT2, B4GALT4, B4GALT7, BIK, BPNT1, CACNA1H, CAPN5, CASP6, CD44, CDK1, CENPA, CHPF, CHPF2, CHST1, CHST12, CHST2, CHST4, CHST6, CITED2, CLDN3, CLDN9, CLN6, COG2, COL5A1, COPB2, CTH, CXCR4, CYB5A, DCN, DDIT4, DEPDC1, DLD, DPYSL4, DSC2, ECD, EFNA3, EGFR, EGLN3, ELF3, ENO1, ENO2, ERO1A, EXT1, EXT2, FAM162A, FBP2, FKBP4, FUT8, G6PD, GAL3ST1, GALE, GALK1, GALK2, GAPDHS, GCLC, GFPT1, GFUS, GLCE, GLRX, GMPPA, GMPPB, GNE, GNPDA1, GOT1, GOT2, GPC1, GPC3, GPC4, GPR87, GUSB, GYS1, GYS2, HAX1, HDLBP, HK2, HMMR, HOMER1, HS2ST1, HS6ST2, HSPA5, IDH1, IDUA, IER3, IGFBP3, IL13RA1, IRS2, ISG20, KDELR3, KIF20A, KIF2A, LCT, LDHA, LDHC, LHPP, LHX9, MDH1, MDH2, ME1, ME2, MED24, MERTK, MET, MIF, MIOX, MPI, MXI1, NANP, NASP, NDST3, NDUFV3, NOL3, NSDHL, NT5E, P4HA1, P4HA2, PAM, PAXIP1, PC, PDK3, PFKFB1, PFKP, PGAM1, PGAM2, PGK1, PGLS, PGM2, PHKA2, PKM, PKP2, PLOD1, PLOD2, PMM2, POLR3K, PPFIA4, PPIA, PPP2CB, PRPS1, PSMC4, PYGB, PYGL, QSOX1, RARS1, RBCK1, RPE, RRAGD, SAP30, SDC1, SDC2, SDC3, SDHC, SLC16A3, SLC25A10, SLC25A13, SLC35A3, SLC37A4, SOD1, SOX9, SPAG4, SRD5A3, STC1, STC2, STMN1, TALDO1, TFF3, TGFA, TGFBI, TKTL1, TPBG, TPI1, TPST1, TXN, UGP2, VCAN, VEGFA, VLDLR, XYLT2, ZNF292

Column: Table1.xlsx-Table_S1-Unnamed_20
Caption: Click here for additional data file
Genes (157): AADAT, ACAA1, ACAA2, ACADL, ACADM, ACADS, ACADVL, ACAT2, ACO2, ACOT2, ACOT8, ACOX1, ACSL1, ACSL4, ACSL5, ACSM3, ACSS1, ADH1C, ADH7, ADIPOR2, ADSL, ALAD, ALDH1A1, ALDH3A1, ALDH3A2, ALDH9A1, ALDOA, AOC3, APEX1, AQP7, AUH, BCKDHB, BLVRA, BMPR1B, BPHL, CA2, CA4, CA6, CBR1, CBR3, CD1D, CD36, CEL, CIDEA, CPOX, CPT1A, CPT2, CRAT, CRYZ, CYP1A1, CYP4A11, CYP4A22, D2HGDH, DECR1, DHCR24, DLD, DLST, ECH1, ECHS1, ECI1, ECI2, EHHADH, ELOVL5, ENO2, ENO3, EPHX1, ERP29, ETFDH, FABP1, FABP2, FASN, FH, FMO1, G0S2, GABARAPL1, GAD2, GAPDHS, GCDH, GLUL, GPD1, GPD2, GRHPR, GSTZ1, H2AZ1, HADH, HADHB, HAO2, HCCS, HIBCH, HMGCL, HMGCS1, HMGCS2, HPGD, HSD17B10, HSD17B11, HSD17B4, HSD17B7, HSDL2, HSP90AA1, HSPH1, IDH1, IDH3B, IDH3G, IDI1, IL4I1, INMT, KMT5A, LDHA, LGALS1, LTC4S, MAOA, MCEE, MDH1, MDH2, ME1, METAP1, MGLL, MIF, MIX23, MLYCD, NBN, NCAPH2, NSDHL, NTHL1, ODC1, OSTC, PCBD1, PDHA1, PDHB, PPARA, PRDX6, PSME1, PTPRG, PTS, RAP1GDS1, RDH11, RDH16, REEP6, RETSAT, S100A10, SDHA, SDHC, SDHD, SERINC1, SLC22A5, SMS, SUCLA2, SUCLG1, SUCLG2, TDO2, TP53INP2, UBE2L6, UGDH, UROD, UROS, VNN1, YWHAH

Column: Table1.xlsx-Table_S1-Unnamed_21
Caption: Click here for additional data file
Genes (200): ABCB7, ACAA1, ACAA2, ACADM, ACADSB, ACADVL, ACAT1, ACO2, AFG3L2, AIFM1, ALAS1, ALDH6A1, ATP1B1, ATP5F1A, ATP5F1B, ATP5F1C, ATP5F1D, ATP5F1E, ATP5MC1, ATP5MC2, ATP5MC3, ATP5ME, ATP5MF, ATP5MG, ATP5PB, ATP5PD, ATP5PF, ATP5PO, ATP6AP1, ATP6V0B, ATP6V0C, ATP6V0E1, ATP6V1C1, ATP6V1D, ATP6V1E1, ATP6V1F, ATP6V1G1, ATP6V1H, BAX, BCKDHA, BDH2, CASP7, COX10, COX11, COX15, COX17, COX4I1, COX5A, COX5B, COX6A1, COX6B1, COX6C, COX7A2, COX7A2L, COX7B, COX7C, COX8A, COXFA4, CPT1A, CS, CYB5A, CYB5R3, CYC1, CYCS, DECR1, DLAT, DLD, DLST, ECH1, ECHS1, ECI1, ETFA, ETFB, ETFDH, FDX1, FH, FXN, GLUD1, GOT2, GPI, GPX4, GRPEL1, HADHA, HADHB, HCCS, HSD17B10, HSPA9, HTRA2, IDH1, IDH2, IDH3A, IDH3B, IDH3G, IMMT, ISCA1, ISCU, LDHA, LDHB, LRPPRC, MAOB, MDH1, MDH2, MFN2, MGST3, MPC1, MRPL11, MRPL15, MRPL34, MRPL35, MRPS11, MRPS12, MRPS15, MRPS22, MRPS30, MTRF1, MTRR, MTX2, NDUFA1, NDUFA2, NDUFA3, NDUFA5, NDUFA6, NDUFA7, NDUFA8, NDUFA9, NDUFAB1, NDUFB1, NDUFB2, NDUFB3, NDUFB4, NDUFB5, NDUFB6, NDUFB7, NDUFB8, NDUFC1, NDUFC2, NDUFS1, NDUFS2, NDUFS3, NDUFS4, NDUFS6, NDUFS7, NDUFS8, NDUFV1, NDUFV2, NNT, NQO2, OAT, OGDH, OPA1, OXA1L, PDHA1, PDHB, PDHX, PDK4, PDP1, PHB2, PHYH, PMPCA, POLR2F, POR, PRDX3, RETSAT, RHOT1, RHOT2, SDHA, SDHB, SDHC, SDHD, SLC25A11, SLC25A12, SLC25A20, SLC25A3, SLC25A4, SLC25A5, SLC25A6, SUCLA2, SUCLG1, SUPV3L1, SURF1, TCIRG1, TIMM10, TIMM13, TIMM17A, TIMM50, TIMM8B, TIMM9, TOMM22, TOMM70, UQCR10, UQCR11, UQCRB, UQCRC1, UQCRC2, UQCRFS1, UQCRH, UQCRQ, VDAC1, VDAC2, VDAC3

Column: Table1.xlsx-Table_S2-Unnamed_1
Caption: Click here for additional data file
Genes (519): ABCA1, ABCC3, ACOX1, ACP2, ACSL1, ACTR1A, ACTR3, ADAP2, ADIPOR1, ADORA2B, AHSP, ALAS2, ALDH4A1, ALPK1, ANGPT1, ANK1, ANKFY1, ANKRD22, ANKRD50, ANXA2, ANXA3, ANXA4, AP5M1, AQP10, AQP9, ARAP3, ARHGEF12, ARL8B, ARPC1B, ARPC5, ARRB1, ASCL2, ASF1B, ASH2L, ASPM, ATG3, ATG7, ATOSB, ATP6V0A1, ATP6V1A, ATP6V1B2, ATP6V1C1, ATP6V1D, ATP6V1E1, AZI2, B4GALT5, BATF2, BAZ2B, BBOF1, BCAT1, BCL2L1, BEST1, BICD2, BID, BLVRB, BMP2K, BNIP3L, BPGM, BPNT2, BTK, C12orf76, C1GALT1C1, C3AR1, CA1, CAMKK2, CAP1, CARD16, CARD6, CASP5, CCDC149, CCDC88A, CCR1, CD180, CD58, CDC34, CEBPE, CEP15, CEP152, CEP162, CHAC2, CHMP5, CHST15, CHST7, CISH, CLCN3, CLEC4D, CMAS, CMPK2, COL8A1, COP1, COPA, COPB2, CORO1C, CPSF2, CPT1A, CR1, CRYM, CTNNA1, CTNS, CTSA, CTSL, CXCL10, CYFIP1, CYP1B1, CYSTM1, DCAF12, DCPH1, DCUN1D1, DDIAS, DDX60, DEPDC1B, DGAT2, DHRS7B, DMTN, DMXL2, DNTTIP1, DOCK5, DOK3, DPY19L1, DPYD, DRAM1, DSE, DTX3L, DUSP3, DYNC1LI1, DYNLL1, DYSF, E2F2, ECHDC3, ELAC1, ELK3, ELMO2, EPB41L3, EPB42, EPOR, EPS8, EPSTI1, ERLIN1, ERP44, ETFDH, FAM131A, FAM20A, FANCL, FAR1, FAR2, FBXO30, FCHO2, FECH, FERRY3, FGF2, FLVCR2, FMNL2, FPR2, FPR3, FRAT2, FUCA1, FZD1, GALNT7, GART, GASK1B, GCA, GCNT1, GLA, GLB1, GLCE, GLUL, GMPR, GP9, GPD2, GPER1, GPR137B, GPT2, GRB10, GRN, GSTO1, GYPA, GYPB, H1-0, HAVCR2, HBD, HBM, HCCS, HCK, HEATR5A, HEMGN, HK1, HNMT, HPS5, HPSE, HSD17B4, HSPA6, IDH1, IDO1, IFI16, IFI27, IFI30, IFI35, IFIH1, IFIT1, IFIT2, IFIT3, IFITM2, IFITM3, IFNAR1, IFNGR1, IFNGR2, IGF2BP2, IL15, IL1RN, ILK, INPP1, IRF2, IRF9, ITFG1, ITSN1, JAK2, KCNJ15, KCNJ2, KCTD11, KDM1B, KEL, KIAA0232, KIAA0930, KIF23, KITLG, KLHDC8B, KMO, KNSTRN, KRT1, KYNU, LACTB2, LHFPL2, LIG4, LIMK2, LIN7A, LMNB1, LMO2, LOXL3, LPAR6, LPCAT2, LPL, LRRFIP2, LRRK2, LY96, LYL1, LYST, MAK, MAOB, MAP2K3, MAPK1, MAPK14, MARCHF1, MCEMP1, MED20, MFSD1, MGAT2, MGLL, MICAL2, MICU1, MIS18BP1, MLEC, MMP1, MNDA, MOB1A, MOSPD1, MPP1, MS4A4A, MSMO1, MSRB1, MSRB2, MT2A, MTFR1, MTHFD2, MX1, MX2, MYD88, MYL4, MYOF, NABP1, NADK, NAGA, NAGK, NAT1, NBN, NBR1, NCEH1, NCOA4, NDUFAF1, NDUFAF3, NFE2, NHLRC3, NLK, NLRC4, NLRP12, NMT1, NOD2, NPL, NPTN, NRP1, NSF, OAS1, OAS2, OAS3, OASL, OAZ1, OSBP2, OSBPL11, OSCAR, P2RY13, PACSIN2, PAPSS1, PAPSS2, PAQR4, PARP14, PARP9, PCK2, PCMT1, PCTP, PDCD10, PDGFRL, PDK4, PF4V1, PFKFB4, PGM2, PHKB, PINK1, PIP4P2, PISD, PLA2G4A, PLAGL1, PLEK, PLEK2, PLEKHO2, PLOD2, PLSCR1, PLXDC2, PLXNB2, PLXNC1, PML, PNP, POC1A, PPME1, PRKAR1A, PRKCD, PSEN1, PSG9, PTGIR, PTTG1IP, PXK, RAB10, RAB1B, RAB31, RAB32, RALBP1, RAP1GAP, RASGRP4, RBM47, REPS2, RGL1, RHD, RIGI, RIN2, RNASE2, RNF13, RNF14, RNF144B, RNF149, RP2, RPS6KC1, RSAD2, RTP4, RXRA, RYBP, S100A11, SAMD9L, SAP30, SASH1, SBF2, SEC23B, SEC24D, SELENBP1, SFT2D1, SH3BP5L, SIGLEC9, SIPA1L2, SIRAL1, SKAP2, SLC16A3, SLC1A5, SLC22A15, SLC25A37, SLC25A44, SLC27A3, SLC35A5, SLC35F5, SLC39A1, SLC40A1, SLC43A2, SLC4A1, SLC6A12, SLC8A1, SLFN11, SLITRK4, SMCO4, SMPDL3A, SNCA, SNX10, SNX11, SNX24, SORT1, SPA17, SPG11, SPIRE1, SPTA1, SPTLC2, SPX, SRA1, SRGAP2, ST14, ST3GAL2, ST3GAL6, ST8SIA4, STAM2, STARD8, STAT1, STK3, STK38L, STK40, STOM, STRADB, STX12, STX3, STX6, STX7, SUCNR1, SYTL4, TALDO1, TANGO2, TANK, TBC1D1, TBC1D2, TBC1D9, TCEAL9, TDRD7, TDRD9, TFEC, TGM2, TIMP1, TLR1, TLR2, TLR4, TLR6, TLR8, TMCC2, TMEM121B, TMEM127, TMEM165, TMEM200A, TMEM45A, TMEM60, TMEM69, TMLHE, TMOD1, TMT1A, TMT1B, TNFRSF1A, TNFRSF8, TNFSF10, TNFSF13B, TNS1, TNS3, TOLLIP, TOP1, TOR1B, TOR4A, TP53I3, TRAK2, TREML2, TRIM10, TRIM21, TRIM25, TSG101, TTF2, TXNRD1, TYMP, UBE2D1, UBTD2, UEVLD, UNC93B1, USP15, VDR, VMP1, VPS26A, VPS35, VPS37A, VPS37C, VRK2, VTA1, VWA5A, WASF1, WASF3, WASHC4, WBP2, WDR1, WIPI2, WSB1, WSB2, XAF1, XK, XRCC4, YIPF6, YWHAG, YWHAH, ZBTB34, ZFYVE26, ZNF213, ZNF516, ZNF710, ZNRF2

Column: Table1.xlsx-Table_S3-Unnamed_1
Caption: Click here for additional data file
Genes (692): AAK1, ABCA2, ABCA5, ABCA7, ABCB1, ABHD14A, ABL1, ABLIM1, ABTB3, ACBD6, ACTR5, ACVR1C, ADARB1, ADGRL1, ADPRM, ADTRP, AGAP1, AK5, AKAP8, AKR1B1, AKT3, ALDOC, ALMS1, ANAPC1, ANAPC16, ANKRD11, ANKRD44, ANKRD49, ANKRD53, ANKS6, ANO9, ANXA2R, AP3M2, APBA2, APBB1, APEX1, ARHGAP12, ARHGAP15, ARHGEF1, ARHGEF18, ARL4C, ARPC5L, ARRDC2, ATF7IP2, ATG16L1, ATN1, ATOSA, ATP6V0E2, ATR, AUTS2, AXIN2, BAG3, BBX, BCAS2, BCKDHB, BCL11B, BCL2, BCL7C, BCL9L, BCLAF1, BEX2, BEX5, BIN1, BRF2, BRIX1, BRPF1, BRWD1, BTG1, BUD23, C1QTNF6, C2CD3, C2orf69, C8orf33, CACHD1, CACNA1I, CALHM1, CAMK2N1, CAMK4, CAMTA1, CAPN12, CAPRIN2, CAPS, CARD11, CARMIL2, CARNS1, CBFA2T2, CBLB, CBLL1, CBX7, CCDC136, CCDC57, CCNB1IP1, CCNL2, CCNT1, CCR7, CCSER2, CD247, CD28, CD320, CD3D, CD3E, CD3G, CD5, CD6, CD69, CD7, CD8A, CD8B, CD96, CDC25B, CDC42SE2, CDC50B, CDK9, CDKN1B, CDKN2AIP, CDR2, CELSR2, CENATAC, CEP290, CEP85L, CEP95, CFAP36, CFAP410, CFAP68, CHD2, CHD3, CHD7, CHIC1, CHTF18, CIRBP, CLDND1, CLEC2D, CLMB, CLPP, CLYBL, CNNM3, COL18A1, COL6A1, COL6A2, COQ10A, COX7C, CREBRF, CREBZF, CRY1, CRY2, CST7, CTRL, CTSF, CUTA, CXorf65, CYFIP2, DCAF4, DCP1A, DDX24, DDX50, DENND11, DENND6A, DGKA, DHCR7, DHRS3, DIP2A, DIS3L2, DMTF1, DMWD, DNAJB1, DNAJB9, DNAJC2, DNAJC9, DNMT3A, DOCK9, DPH5, DRC2, DTD1, DTX3, DUS1L, DUSP12, DUSP16, DUSP2, DYRK2, EBP, EBPL, ECHDC2, EEF1B2, EEF1G, EEIG1, EID3, EIF1AD, EIF2A, EIF2D, EIF3D, EIF3F, EIF4B, ELP2, ENGASE, ENO3, EPHA4, EPHB6, EPHX2, ERN1, ERRFI1, ESYT2, ETS1, EVL, EXOSC6, EXOSC7, EXPH5, FAF1, FAM162A, FAM168B, FAM169A, FAM229B, FAM241B, FAM76B, FBL, FBLN2, FBXO32, FBXW4, FCGBP, FCMR, FEZ1, FGF9, FGFBP3, FHIT, FLT3LG, FNBP4, FOXC2, FOXJ3, FOXK1, FOXP1, FXR1, GALNT11, GAMT, GARRE1, GATA3, GCC2, GCHFR, GDF11, GGT7, GKAP1, GLCCI1, GMEB2, GPRASP1, GSTM3, GZMK, GZMM, H4C2, HAGHL, HECA, HEMK1, HERC2, HINT1, HNRNPA1, HNRNPM, HOPX, HP1BP3, HSD17B8, HSF2, HSP90AB1, IFT54, IFT57, IKZF5, IL11RA, IL18RAP, IL23A, IL2RB, IL7R, ILF3, IMPDH2, ING5, INPP4A, INPP4B, IQCN, ISYNA1, ITCH, ITGA6, ITK, ITM2A, ITPKB, ITPR3, IZUMO4, JADE1, JADE2, KANSL1, KANSL2, KAT2A, KAT6B, KDM3A, KIAA1328, KIF21B, KIFC2, KLF12, KLHDC2, KLHL3, KLHL36, KLRB1, KMT2E, KPNA5, KRT10, L3MBTL3, LAS1L, LCK, LDHB, LEF1, LETMD1, LIG1, LIN7B, LRATD2, LRFN3, LRIG1, LRRC14, LRRC56, LRRC8C, LSM14A, LTBP3, LY9, LYRM4, MAF, MAGED1, MAGEE1, MAL, MAN1C1, MAP4K1, MAP9, MAPK13, MAPKAPK5, MATK, MATR3, MC1R, METRN, MGAT4A, MGP, MIB2, MLLT6, MMP28, MOAP1, MORC4, MPRIP, MREG, MRI1, MRM3, MRNIP, MRPL10, MRPL55, MRPL9, MRPS30, MRTFB, MTA3, MTRFR, MUC20, MYLIP, MYO19, MYO9A, MZF1, NAA16, NCR3, NDRG2, NEIL1, NEIL2, NELL2, NEO1, NET1, NFATC3, NGDN, NIPSNAP1, NKTR, NMB, NMT2, NOG, NOL11, NOP53, NOP58, NOSIP, NPM3, NR1D2, NR3C2, NRCAM, NSG1, NSMCE3, NT5DC1, NUDT16L1, NUFIP2, NXT1, OBSCN, OCIAD2, OFD1, OGT, OTUD7A, OXCT1, OXNAD1, OXT, P2RY8, P4HTM, PACS1, PAIP1, PARP16, PARP2, PASK, PBX4, PBXIP1, PCNX2, PDCD4, PDE3B, PDE6B, PEBP1, PEX1, PEX39, PFN2, PGGHG, PGRMC2, PHC3, PHF1, PIGA, PIGL, PIK3IP1, PIK3R1, PITPNC1, PJA1, PKD1, PLCD1, PLCG1, PLCH2, PLEKHA1, PLEKHB1, PLEKHG4, PLEKHM3, PMM1, PNISR, POFUT2, POGZ, PPARD, PPP1R16B, PPP1R2, PPP3CC, PPP4R3A, PPP6R2, PRAF2, PRKCH, PRKCQ, PRKCZ, PRKRA, PRP4K, PRPS1, PRR7, PTPN4, PYROXD2, QTRT1, RABGGTB, RALGAPA1, RAPGEF6, RASA2, RASGRP1, RASSF1, RBM39, RCAN3, RCL1, REEP6, REM2, RETREG1, RHBDD2, RHOH, RICTOR, RIMKLB, RLF, RNF125, RNF126, RNF157, ROBO3, RORA, RP9, RPL10A, RPL12, RPL13, RPL14, RPL15, RPL17, RPL19, RPL22, RPL23A, RPL24, RPL27A, RPL3, RPL31, RPL32, RPL35, RPL35A, RPL36, RPL38, RPL4, RPL5, RPL7, RPL8, RPS13, RPS14, RPS15A, RPS2, RPS20, RPS25, RPS27A, RPS29, RPS3, RPS4X, RPS5, RPS6, RPS7, RPUSD2, RRAS2, RSL24D1, RTTN, RUNX2, RUNX3, SAFB2, SARAF, SATB1, SCAI, SCARF2, SCMH1, SEPTIN1, SEPTIN6, SEPTIN9, SERGEF, SESN1, SETD2, SETMAR, SF1, SFI1, SFMBT1, SFXN1, SGSM3, SH2D3A, SHISAL2A, SKAP1, SLAIN1, SLC25A23, SLC25A36, SLC25A38, SLC25A42, SLC25A45, SLC26A11, SLC2A4RG, SLC38A1, SLC41A1, SLC5A6, SLC7A6, SMIM11, SMYD3, SNRK, SNRNP200, SNRPA1, SNRPD2, SNTA1, SORBS3, SOX8, SPINK2, SPOCK2, SRRM1, SRSF10, SRSF11, SSBP3, ST6GALNAC6, STAT4, SUCO, SUPT3H, SUPV3L1, SYNE2, SYTL2, SYTL3, TAF1D, TAF5L, TAMM41, TARBP1, TARS3, TATDN1, TBC1D10A, TBC1D4, TCAP, TCEA3, TCEAL3, TCERG1, TCF7, TENT4B, TEX30, TGFBR3, TGIF1, THRA, THSD1, THUMPD1, TLE2, TLE5, TMC6, TMC8, TMEM116, TMEM143, TMEM243, TMEM25, TMIGD2, TNFRSF25, TNRC6B, TNRC6C, TOB1, TOE1, TOP1MT, TOX, TRA2A, TRAF5, TRAPPC10, TRERF1, TRIAP1, TRIM59, TRMT61A, TSEN54, TSLIG3C, TSPOAP1, TSPYL4, TSR2, TTC12, TTC3, TTC32, TTC39C, TUBGCP6, TUT4, TXK, UBE2D2, UBE2G2, UBIAD1, UBTF, UNC119B, URI1, USP13, UTP23, UTP4, VAMP2, VCPKMT, VEGFB, VILL, VIPR1, VPS13A, VPS37D, VPS51, WDR54, WDR59, WDR73, WDR74, WDR89, WNT10B, WWOX, WWP1, XKR6, YDJC, YES1, YTHDC1, ZAP70, ZBED4, ZBTB16, ZBTB20, ZBTB25, ZBTB4, ZBTB44, ZC3HAV1, ZCCHC14, ZCCHC7, ZCWPW1, ZDHHC11, ZFP36L2, ZFP62, ZHX2, ZNF101, ZNF136, ZNF14, ZNF219, ZNF256, ZNF280D, ZNF292, ZNF329, ZNF331, ZNF335, ZNF395, ZNF432, ZNF446, ZNF507, ZNF512B, ZNF519, ZNF548, ZNF575, ZNF600, ZNF76, ZNF821, ZNF862, ZNF92, ZNHIT3, ZRANB2, ZSCAN18, ZSCAN25

Column: Table1.xlsx-Table_S13-Supplementary_table_S13_The_list_of_MTRs_regulating_the_DEGs
Caption: Click here for additional data file
Genes (290): ABCA1, ABCC3, ACOX1, ACP2, ACTR1A, ACTR3, ADIPOR1, ADORA2B, ALPK1, ANK1, ANKFY1, ANKRD50, ANXA2, ANXA3, ARAP3, ARHGEF12, ARPC1B, ARRB1, ASCL2, ASF1B, ATG7, ATP6V0A1, ATP6V1A, ATP6V1B2, ATP6V1C1, ATP6V1D, AZI2, B4GALT5, BATF2, BAZ2B, BCL2L1, BEST1, BID, BMP2K, BNIP3L, BPGM, C1GALT1C1, C3AR1, CA1, CAMKK2, CAP1, CCDC149, CCDC88A, CCR1, CD180, CEBPE, CEP15, CEP152, CHAC2, CHST15, CHST7, CLCN3, CLEC4D, CMPK2, COL8A1, CORO1C, CPSF2, CPT1A, CRYM, CTNNA1, CTSA, CXCL10, DCAF12, DCUN1D1, DDX60, DEPDC1B, DGAT2, DOCK5, DPY19L1, DPYD, DRAM1, DSE, DTX3L, DYSF, ELK3, ELMO2, EPB41L3, EPB42, EPS8, EPSTI1, FANCL, FAR1, FAR2, FBXO30, FECH, FGF2, FLVCR2, FMNL2, FZD1, GALNT7, GART, GATA1, GCNT1, GLCE, GLUL, GMPR, GPD2, GPT2, GRB10, GRN, HBM, HEMGN, HSD17B4, IDH1, IDO1, IFI16, IFI27, IFIH1, IFIT1, IFIT2, IFIT3, IFITM2, IFITM3, IGF2BP2, IL15, IL1RN, INPP1, IRF1, IRF2, IRF9, ITFG1, ITSN1, JAK2, KCNJ15, KIAA0232, KIF23, KITLG, KMO, LHFPL2, LIMK2, LMNB1, LMO2, LPAR6, LRRFIP2, LRRK2, LYST, MAK, MAP2K3, MAPK14, MGLL, MICAL2, MLEC, MMP1, MNDA, MOSPD1, MX1, MX2, MYL4, MYOF, NADK, NAGK, NAT1, NBR1, NLK, NLRC4, NMT1, NPTN, NRP1, NSF, OAS2, OAS3, OASL, PACSIN2, PAPSS1, PAPSS2, PARP14, PARP9, PCK2, PCTP, PGM2, PINK1, PISD, PLA2G4A, PLAGL1, PLEK, PLEKHO2, PLOD2, PLSCR1, PLXDC2, PLXNC1, PML, PNP, PPME1, PRKCD, PTGIR, PTTG1IP, PXK, RAB10, RAB31, RAP1GAP, RASGRP4, RBM47, REPS2, RIGI, RIN2, RNF13, RNF14, RNF144B, RNF149, RP2, RSAD2, RTP4, RXRA, RYBP, S100A11, SAMD9L, SAP30, SASH1, SBF2, SEC23B, SEC24D, SELENBP1, SFT2D1, SIPA1L2, SLC16A3, SLC35F5, SLC40A1, SLC43A2, SLC6A12, SLC8A1, SLFN11, SLITRK4, SMPDL3A, SNCA, SNX10, SNX11, SORT1, SPG11, SPTLC2, SRGAP2, ST14, ST3GAL2, ST3GAL6, ST8SIA4, STARD8, STAT1, STAT2, STK38L, STK40, STOM, STX3, STX6, STX7, SUCNR1, SYTL4, TANK, TBC1D1, TBC1D9, TDRD7, TFEC, TGM2, TLR2, TLR8, TMCC2, TMEM127, TMEM165, TMEM200A, TMEM45A, TMEM60, TMEM69, TMOD1, TNS1, TOP1, TREML2, TRIM10, TRIM21, TRIM25, TTF2, TXNRD1, UBE2D1, UEVLD, UNC93B1, USP15, VDR, VPS26A, VPS35, VPS37A, VPS37C, VWA5A, WSB2, XAF1, XK, YWHAG, YWHAH, ZBTB34, ZFYVE26, ZNF213, ZNF516, ZNF710, ZNRF2

Column: Table1.xlsx-Table_S13-Unnamed_1
Caption: Click here for additional data file
Genes (52): ANKFY1, AZI2, BATF2, CHMP5, CLCN3, CMPK2, DDX60, DTX3L, EPSTI1, GMPR, HEMGN, IFI16, IFI27, IFI35, IFIH1, IFIT1, IFIT2, IFIT3, IFITM2, IFITM3, IRF2, IRF9, MAK, MTHFD2, MX1, MX2, MYD88, NADK, NBN, OAS1, OAS2, OAS3, OASL, PARP14, PARP9, PLSCR1, PML, PXK, RIGI, RSAD2, RTP4, SAMD9L, STAT1, STAT2, TDRD7, TNFRSF1A, TNFSF10, TRIM21, TRIM25, UNC93B1, USP15, XAF1

Column: Table1.xlsx-Table_S13-Unnamed_2
Caption: Click here for additional data file
Genes (210): ABCA1, ABCC3, ACOX1, ACSL1, ACTR3, AHSP, ALAS2, ANK1, ANXA4, AQP10, ARHGEF12, ARRB1, ASF1B, ASPM, ATP6V1C1, ATP6V1E1, AZI2, B4GALT5, BCAT1, BCL2L1, BEST1, BLVRB, BMP2K, BNIP3L, BPGM, BTK, CA1, CAP1, CCDC88A, CD180, CD58, CHAC2, CHMP5, CISH, CLCN3, CMAS, CMPK2, COL8A1, CORO1C, CPT1A, CR1, CTNS, CYP1B1, DCAF12, DCUN1D1, DDX60, DHRS7B, DPYD, DRAM1, DYNLL1, DYSF, E2F2, ELAC1, EPB42, EPOR, EPS8, EPSTI1, ETFDH, FAR1, FAR2, FCHO2, FECH, FGF2, FPR3, FUCA1, FZD1, GALNT7, GART, GATA1, GCNT1, GLA, GLB1, GLCE, GMPR, GP9, GPD2, GRB10, GRN, GSTO1, GYPA, GYPB, HAVCR2, HBD, HBM, HCCS, HEMGN, HK1, HNMT, IFI16, IFI27, IFIT1, IFIT2, IFIT3, IFITM3, IFNGR2, IL1RN, INPP1, IRF2, IRF9, ITFG1, ITSN1, JAK2, KEL, KIAA0232, KLHDC8B, LIG4, LIMK2, LMNB1, LMO2, LOXL3, LYL1, MAK, MAP2K3, MAPK1, MAPK14, MGAT2, MGLL, MICAL2, MNDA, MOSPD1, MPP1, MTFR1, MYL4, NBN, NCEH1, NCOA4, NDUFAF1, NLK, NLRC4, NPL, OAZ1, PACSIN2, PAPSS2, PCK2, PDGFRL, PFKFB4, PHKB, PISD, PLAGL1, PLEK2, PLOD2, PLSCR1, PLXNC1, PML, PNP, PPME1, PTGIR, PXK, RAB32, RAP1GAP, REPS2, RGL1, RHD, RIGI, RNF14, RPS6KC1, RSAD2, RXRA, RYBP, SAP30, SBF2, SELENBP1, SLC1A5, SLC25A37, SLC40A1, SLC43A2, SLC4A1, SNCA, SPTA1, SPTLC2, SRA1, ST8SIA4, STAM2, STARD8, STAT1, STK40, STOM, STX6, SUCNR1, TGM2, TLR2, TMEM165, TMOD1, TMT1A, TNFRSF1A, TNFSF10, TOLLIP, TOP1, TP53I3, TRAK2, TREML2, TRIM10, TRIM25, TXNRD1, UBTD2, USP15, VPS37A, VPS37C, VRK2, VWA5A, WBP2, WIPI2, WSB1, XK, YIPF6, YWHAH, ZFYVE26, ZNF516, ZNF710, ZNRF2

Column: Table1.xlsx-Table_S13-Unnamed_3
Caption: Click here for additional data file
Genes (140): ABCA1, ABCC3, ACP2, ADIPOR1, ALAS2, ALDH4A1, ANK1, ANXA2, ANXA4, ARHGEF12, ARPC1B, ASCL2, ATP6V1C1, ATP6V1D, AZI2, BCL2L1, BID, BLVRB, BNIP3L, BPGM, BTK, C3AR1, CA1, CAMKK2, CAP1, CCDC149, CEBPE, CEP15, CHAC2, CISH, CLEC4D, COL8A1, CORO1C, CYP1B1, DGAT2, DRAM1, DYSF, E2F2, ELK3, EPB42, FANCL, FAR1, FBXO30, FECH, GALNT7, GATA1, GCA, GCNT1, GPD2, HBM, HEATR5A, HEMGN, HK1, HNMT, IFIH1, IL1RN, IRF2, ITSN1, JAK2, KCNJ15, KEL, KIAA0232, LHFPL2, LIMK2, LIN7A, LMO2, LPAR6, LRRFIP2, LYL1, LYST, MAK, MAOB, MAP2K3, MICAL2, MOSPD1, NCEH1, NCOA4, NFYC, NLK, NMT1, PACSIN2, PAPSS2, PCK2, PDK4, PGM2, PHKB, PLA2G4A, PLEK2, PLEKHO2, PLXNC1, PTGIR, RAB31, RBM47, RHD, RIN2, RXRA, RYBP, SBF2, SEC23B, SEC24D, SELENBP1, SIPA1L2, SLC40A1, SLC43A2, SLC4A1, SORT1, SPI1, SPTA1, SRGAP2, ST3GAL2, ST3GAL6, ST8SIA4, STARD8, STAT1, STK38L, STX3, STX7, SUCNR1, TANK, TBC1D1, TDRD7, TFEC, TGM2, TLR2, TMCC2, TMEM200A, TMOD1, TNFRSF1A, UBTD2, USP15, VDR, VPS37C, VWA5A, WASF1, WASF3, WIPI2, XK, ZBTB34, ZNF516, ZNRF2
